Gene lists read by software from the paper's tables and supplementary files (Rummagene). Names were converted to human gene symbols, whatever the organism studied; row order is not kept.

Genes (10): CACNB3, CASP3, FLNB, GNG12, MAP3K4, NFATC4, PAK1, RAPGEF2, TGFBR1, TGFBR2
Column: 12943_2017_744_MOESM2_ESM.docx-0-Gene_symbol

Paper: PMC5708181
